Paper: PMC11725730
Gene lists read by software from the paper's tables and supplementary files (Rummagene). Names were converted to human gene symbols, whatever the organism studied; row order is not kept.

Column: ab-24-0249.nxml-Table_1-Gene
Genes (5): ATF4 ACTB HSPA5 NQO1 DDIT3
